Gene lists read by software from the paper's tables and supplementary files (Rummagene). Names were converted to human gene symbols, whatever the organism studied; row order is not kept.

Genes (363): ACSBG1, ACYP1, ADGB, ADH6, AGBL2, AGR3, AK1, AK7, AK8, AKAP14, ANKFN1, ANKRD45, APOBEC4, ARHGAP18, ARL6, ARMC2, ARMC3, B9D1, BAIAP3, BBOF1, BCO2, BEST4, C11orf16, C12orf75, C16orf46, C1orf87, C21orf58, C22orf23, C2CD3, C6, C6orf118, C6orf52, C7orf57, C8orf34, CALML4, CAPS, CAPS2, CAPSL, CAT, CATSPERD, CC2D2A, CCDC146, CCDC17, CCDC170, CCDC191, CCDC24, CCDC39, CCDC40, CCDC60, CCDC78, CCDC81, CCDC89, CCNA1, CCNO, CDS1, CEP126, CEP41, CEP83, CEP97, CETN2, CFAP100, CFAP107, CFAP157, CFAP161, CFAP184, CFAP206, CFAP210, CFAP251, CFAP263, CFAP298, CFAP299, CFAP300, CFAP36, CFAP43, CFAP44, CFAP45, CFAP46, CFAP52, CFAP53, CFAP58, CFAP61, CFAP69, CFAP70, CFAP74, CFAP90, CFAP91, CFAP95, CHST5, CHST9, CIB1, CIMAP1B, CIMAP3, CIMIP1, CIMIP2C, CIMIP6, CLBA1, CLGN, CLIC6, CLXN, CNGA4, CSPP1, CYB5D1, DAW1, DCDC1, DCDC2, DEUP1, DLEC1, DNAAF1, DNAAF11, DNAAF3, DNAAF4, DNAAF6, DNAH11, DNAH12, DNAH3, DNAH5, DNAH7, DNAH9, DNAI1, DNAI2, DNAI3, DNAI4, DNAI7, DNAJA4, DNAJB13, DNALI1, DPCD, DPY30, DRC1, DRC10, DRC12, DRC2, DRC3, DRC7, DRC9, DYDC1, DYDC2, DYNLRB2, DYNLT2B, DYNLT5, DZANK1, DZIP1L, DZIP3, ECRG4, EFCAB12, EFCAB6, EFHB, EFHC1, EFHC2, ENKUR, ERICH3, ERICH5, ESRRG, EYA1, FABP6, FAIM, FAM174A, FAM216B, FAM81B, FANK1, FBXL13, FBXO15, FBXW9, FHAD1, FILIP1, FLACC1, FOXJ1, FSD1L, GET1, GLB1L, GLB1L2, GLT8D1, GMPR, GON7, GRAMD2A, H2BC5, HKDC1, HOATZ, HSP90AA1, HYDIN, IDNK, IFT172, IFT22, IFT25, IFT38, IFT43, IFT46, IFT54, IFT56, IFT70A, IFT88, IFTAP, IK, IL5RA, IQCH, IQCK, IQUB, JHY, KATNAL2, KATNIP, KCNE1, KCNMB2, KCNRG, KIAA0319, KIF21A, KIF6, KIF9, KLHDC9, KLHL13, KLHL32, LCA5, LCA5L, LPAR3, LRGUK, LRP2BP, LRRC18, LRRC23, LRRC34, LRRC43, LRRC46, LRRC71, LRRIQ1, LRRIQ3, LRTOMT, LZTFL1, MAK, MAP3K19, MAP6, MAP9, MARCHF10, MDH1B, MINDY4, MIPEP, MLF1, MNS1, MORN3, MORN5, MROH9, MS4A8, MYB, MYCBP, MYCBPAP, NEK10, NEK11, NELL2, NME5, NME7, NPHP1, NSUN7, NUP62CL, ODAD1, ODAD2, ODAD3, ODAD4, OSCP1, PACRG, PECR, PERP, PIERCE1, PIH1D2, PLAAT2, PLCH1, PPIL6, PPM1E, PPP1R14C, PPP1R16A, PPP1R36, PROM1, PRR29, PTGES3, PTPRT, PZP, RAB36, RBKS, RBM20, RFX2, RFX3, RGS22, RIBC1, RIBC2, RIIAD1, ROPN1L, RPGR, RPGRIP1L, RPP38, RSPH1, RSPH14, RSPH4A, RSPH9, SAXO2, SAXO4, SAXO6, SCGB2A1, SERPINI2, SLC22A4, SLC23A1, SLC27A2, SLFN13, SNCAIP, SPA17, SPACA9, SPAG1, SPAG16, SPAG17, SPAG6, SPAG8, SPATA17, SPATA18, SPATA4, SPATA6, SPATS1, SPEF1, SPEF2, SPMIP6, SRD5A2, SRGAP3, STK33, STOML3, STOX1, SYTL3, TCTN1, TEKT1, TEKT2, TEKT3, TEX26, TEX9, TIGD4, TIPE1, TMEM17, TMEM190, TMEM254, TMEM47, TMEM67, TOGARAM2, TPPP3, TRPC6, TSGA10, TSNAXIP1, TSPAN6, TTC21A, TTC29, TTLL10, TTLL6, TTLL9, UBXN10, UFC1, ULK4, UNC119B, VCF2, VWA3A, VWA3B, WDR19, WDR31, WDR49, WDR54, WDR93, XK, ZBBX, ZC2HC1C, ZMYND10, ZMYND12, ZNF20, ZNF474
Column: pone.0035618.s008.xls-Tissue_specificity-Symbol; pone.0035618.s005.xls-Consensus_signature_genes-Symbol; pone.0035618.s007.xls-Novelty_categories-Symbol; pone.0035618.s010.xls-Summary-Symbol; pone.0035618.s006.xls-Orthology_information-Gene
Caption: endometrium, testis, using a permutation-based test (Methods). The tissue-specificity P-values are provided in the **Table S8**  Tissue specificity of the signature genes. For each gene, a p-value is provided estimating significance of the gene's up-regulation in ciliated tissues compared to the rest of the tissues in the human body (see Methods). The “Top 15 tissue samples” column specifies the 15 samples with highest expression levels of the gene. The samples are listed in a decreasing order of the gene's expression level and were selected from the total of 309 samples in GSE7307 (see Methods). Some of the tissues are represented by more than one sample since GSE7307 contained biological replicates.(XLS)  Click here for additional data file

Genes (2413): A2ML1, AAMDC, ABAT, ABCA13, ABCA5, ABCB10, ABCC2, ABCC6, ABCD2, ABHD12B, ABHD14A, ABHD3, ABHD6, ABI2, ABITRAM, ABO, ABRAXAS1, ACAA2, ACAD11, ACADL, ACAP1, ACCS, ACP1, ACSL1, ACSL5, ACTR3B, ACTR6, ACVR1, ACYP2, ADAM22, ADAMTS16, ADAMTS3, ADAMTS8, ADAP2, ADAT3, ADCY2, ADCYAP1R1, ADGRB2, ADGRF4, ADGRF5, ADGRG2, ADGRV1, ADH1C, ADH7, ADPRS, ADSS1, AEBP1, AFAP1L1, AFDN, AGBL1, AGGF1, AGPAT4, AGPAT5, AGR2, AGT, AHCYL1, AHI1, AHSA1, AIFM2, AJUBA, AK5, AK9, AKAP3, AKAP6, AKAP7, AKAP9, AKNA, AKR1C3, AKR7A2, ALDH1A1, ALDH3A1, ALDH3B1, ALDH5A1, ALG2, ALKBH5, ALMS1, ALOX15, ALPG, ALPK1, ALPP, AMBP, AMHR2, AMN1, AMPD3, AMT, AMZ2, ANAPC10, ANAPC4, ANAPC5, ANGPT1, ANK3, ANKEF1, ANKMY1, ANKRD18A, ANKRD26, ANKRD27, ANKRD37, ANKRD39, ANKRD53, ANKRD54, ANKRD6, ANKS1A, ANKUB1, ANKZF1, ANO7, ANTXR2, ANXA1, ANXA13, ANXA6, ANXA8L1, AP3M2, AP4M1, AP4S1, APBB1, APC, APH1B, APLF, APOBEC3C, APOO, APPL2, APTX, AQP1, AQP4, ARB2A, ARHGAP32, ARHGAP42, ARHGAP44, ARHGAP6, ARHGEF26, ARHGEF4, ARHGEF5, ARHGEF6, ARL13B, ARL3, ARLN, ARMC10, ARMC8, ARMC9, ARMCX1, ARMH1, ARRB1, ARSG, ARSL, AS3MT, ASB9, ASPA, ASTN2, ATF3, ATF7, ATF7IP2, ATG4C, ATG9B, ATL1, ATM, ATP12A, ATP1B1, ATP2B1, ATP4B, ATP5MC2, ATP5MG, ATP6V0E2, ATP6V1D, ATP6V1E2, ATP6V1H, ATP8B2, ATR, ATXN7L1, AVIL, AXDND1, AZGP1, AZIN1, B3GNT5, B3GNT9, B4GALT1, B9D2, BAALC, BACC1, BAG2, BAIAP2, BASP1, BBIP1, BBOX1, BBS1, BBS12, BBS2, BBS4, BBS5, BBS9, BCAR3, BCAS1, BCAS3, BCDIN3D, BCL7A, BCORL1, BEND5, BHLHE41, BICC1, BICDL2, BIK, BKGD, BLTP3B, BMP2K, BMP6, BMP7, BMPR1A, BOLA3, BORCS7, BPIFB1, BRAP, BRCA1, BRD3OS, BRF1, BRME1, BSCL2, BST1, BTBD1, BTBD3, BTC, BTD, BTG4, BTN3A2, BTN3A3, BTNL9, BUD31, C10orf67, C10orf95, C11orf52, C11orf65, C12orf56, C12orf60, C14orf180, C16orf54, C16orf89, C17orf58, C19orf44, C1GALT1C1, C1QL2, C1QTNF4, C1QTNF5, C1S, C1orf115, C1orf50, C20orf96, C22orf15, C2CD2L, C2CD5, C2orf42, C2orf76, C3orf38, C4B, C4orf33, C5AR1, C5orf15, C7, C7orf25, C8orf48, C9orf43, C9orf72, CA5B, CABCOCO1, CABS1, CACHD1, CACNA1B, CACNG6, CACYBP, CADM1, CALCRL, CALM1, CALM2, CALU, CAMK1G, CAP2, CAPN7, CAPRIN1, CAPRIN2, CARTPT, CASC3, CASD1, CASP8, CASQ2, CATIP, CATSPER2, CATSPERE, CBY1, CCBE1, CCDC102A, CCDC110, CCDC121, CCDC125, CCDC126, CCDC13, CCDC138, CCDC148, CCDC15, CCDC157, CCDC169, CCDC171, CCDC181, CCDC184, CCDC190, CCDC198, CCDC28A, CCDC32, CCDC33, CCDC34, CCDC43, CCDC47, CCDC59, CCDC66, CCDC74A, CCDC74B, CCDC8, CCDC80, CCDC82, CCDC85A, CCDC91, CCL15, CCL18, CCL28, CCN2, CCNB1, CCND1, CCNDBP1, CCNJL, CCP110, CCT2, CCT5, CD109, CD164L2, CD19, CD1E, CD200R1, CD24, CD302, CD34, CD36, CD38, CD4, CD44, CD46, CD58, CD59, CD93, CD99, CDADC1, CDC14A, CDC16, CDC20B, CDC42EP3, CDCA7, CDCP1, CDH26, CDK14, CDK20, CDK5RAP2, CDKL1, CDKL2, CDKN1A, CDKN2AIP, CDNF, CELSR1, CENPM, CEP104, CEP112, CEP120, CEP128, CEP135, CEP162, CEP19, CEP290, CEP43, CEP44, CEP57, CEP57L1, CEP70, CEP76, CEP78, CEP89, CERS4, CES4A, CES5A, CETN3, CFAP126, CFAP20, CFAP410, CFAP418, CFAP46, CFAP47, CFAP54, CFAP57, CFAP65, CFAP74, CFAP77, CFAP92, CFAP97, CFTR, CGA, CGNL1, CGRRF1, CHCHD1, CHIC2, CHMP4C, CHN1, CHN2, CHODL, CHORDC1, CHP2, CHRM5, CHRNA9, CHST11, CHST4, CHST6, CHURC1, CIBAR1, CIBAR2, CILK1, CIMIP5, CIPC, CKB, CLCA2, CLCN3, CLCN4, CLDN16, CLDN23, CLDN3, CLDN7, CLDN8, CLDN9, CLEC3A, CLEC5A, CLHC1, CLIC5, CLMN, CLSTN2, CLTA, CMTM4, CMTM6, CNGA3, CNIH2, CNNM4, CNOT1, CNOT10, CNOT11, CNOT6, CNOT9, CNTD1, CNTF, CNTN3, CNTN5, CNTRL, COG7, COL21A1, COL22A1, COL24A1, COL4A5, COL4A6, COL5A1, COL6A2, COLEC12, COLQ, COMMD1, COMMD3, COPB1, COPB2, COPRS, COPS5, COPS8, COQ10A, COQ4, CORO2B, CORT, COX7C, CP, CPA3, CPEB1, CPEB3, CPLANE1, CPLANE2, CPVL, CRACDL, CRB1, CRCT1, CREBBP, CREBL2, CRHBP, CRIP1, CRIPT, CRISP2, CRISP3, CRISPLD1, CRLF1, CROCC, CRTAC1, CRY1, CRY2, CRYZL1, CSGALNACT1, CST6, CSTF2T, CSTF3, CSTPP1, CTBP2, CTH, CTNNA2, CTNS, CTSH, CTSO, CTSS, CTXN1, CUEDC1, CUL1, CWC15, CWC27, CX3CR1, CXCL12, CXCL6, CXXC4, CXorf58, CYB561, CYB561A3, CYB5R1, CYB5R3, CYGB, CYP1B1, CYP24A1, CYP26A1, CYP2B6, CYP2C8, CYP2F1, CYP2J2, CYP2U1, CYP39A1, CYP4B1, CYP4F11, CYP4V2, CYP4X1, CYP7B1, CYSTM1, CZIB, DAAM2, DACH1, DACT2, DAD1, DALRD3, DAPP1, DBNDD2, DCAF5, DCDC2B, DCHS2, DCLK2, DCP1B, DDAH1, DDC, DDIT4L, DDO, DDR1, DDR2, DEFB124, DEGS1, DEGS2, DENND2D, DENND6B, DERL3, DET1, DHRS12, DHRS9, DHRSX, DHX40, DHX57, DIAPH2, DIDO1, DIPK1A, DIRAS2, DIXDC1, DLGAP1, DMD, DMRT2, DMRT3, DMXL1, DNAAF10, DNAAF19, DNAAF2, DNAAF5, DNAAF8, DNAH1, DNAH10, DNAH12, DNAH2, DNAH6, DNAJA1, DNAJB2, DNAJB4, DNAJC12, DNAJC16, DNAJC19, DNAJC25, DNAJC27, DNAJC5B, DNAJC6, DNAJC8, DNAL1, DNAL4, DNASE2, DND1, DNER, DNM3, DNMBP, DNPH1, DNTTIP1, DOCK4, DOCK8, DORIP1, DPH3, DPP6, DRAM2, DRC11, DRC4, DRC8, DSCAML1, DSP, DSTN, DTD2, DTNA, DTNBP1, DTWD1, DTX3, DUOX1, DUSP14, DUSP16, DUSP18, DUSP19, DYNC1LI1, DYNC2H1, DYNC2I1, DYNC2I2, DYNC2LI1, DYNLL1, DYNLRB1, DYNLT1, DYRK2, DZIP1, E2F5, E2F7, E2F8, EBNA1BP2, ECI2, ECM2, EEF1AKMT1, EEF1AKMT2, EEF1E1, EEF2K, EFCAB7, EFEMP1, EFHD1, EFNB3, EFTUD2, EGLN3, EID2, EID2B, EID3, EIF4E3, EIF4EBP3, EIF4G3, ELAPOR1, ELF1, ELFN2, ELK3, ELL3, ELMOD1, ELN, ELP1, ELP3, EML1, EML5, EMSY, EMX2, ENAH, ENDOG, ENKD1, ENOX1, ENOX2, ENPEP, ENPP2, ENPP4, ENPP5, ENTPD2, EP300, EP400, EPB41L1, EPB41L3, EPB41L4B, EPB42, EPC1, EPDR1, EPHX1, EPHX2, EPN3, EPPIN, EPPK1, EPS15, ERBB4, ERFE, ERGIC3, ERI3, ERP27, ESCO1, ESM1, ESPN, ETNK1, ETS1, EVI5, EXTL2, EYA2, EYA4, EZR, F11R, F13A1, FAAH, FAM114A2, FAM13A, FAM13C, FAM149A, FAM149B1, FAM161A, FAM167A, FAM169A, FAM177A1, FAM181A, FAM184A, FAM216A, FAM221A, FAM227B, FAM50B, FAM81A, FAM8A1, FAN1, FANCC, FANCF, FANCL, FARP1, FARS2, FAS, FAXDC2, FBN2, FBXL2, FBXO11, FBXO16, FBXO21, FBXO36, FBXO6, FBXO8, FBXW7, FCGRT, FCN3, FDXACB1, FDXR, FER, FERRY3, FGF14, FGF2, FGF9, FGFR2, FGFR3, FHL1, FHOD3, FIBP, FITM2, FJX1, FKRP, FLNB, FLVCR1, FLVCR2, FMN2, FMNL2, FMO3, FMO4, FMO5, FMOD, FNDC11, FNDC7, FOCAD, FOLR1, FOXA1, FOXA2, FOXE1, FOXF2, FOXP2, FRAS1, FRMD6, FRMPD2, FRY, FSD1L, FSIP1, FTO, FUZ, FXR1, FXYD2, FXYD3, FXYD4, FXYD7, FYB2, FYN, FZD6, FZD8, GAB3, GABARAPL2, GABRP, GADD45G, GALC, GALK2, GALM, GALNS, GALNT10, GALNT11, GALNT3, GALNT6, GAR1, GAS2L2, GAS7, GATA2, GATA6, GATAD2A, GBA3, GBP5, GBP6, GCA, GCC2, GCDH, GCLC, GCLM, GCNT1, GCSAML, GDA, GDF1, GDPD2, GEM, GEMIN6, GFM2, GFPT2, GGT6, GIN1, GJA4, GJA8, GJB5, GLIS3, GLO1, GLRB, GLRX3, GLT8D2, GLYATL2, GMPPB, GNG4, GNMT, GNPAT, GOLPH3L, GORASP1, GPM6B, GPN3, GPR143, GPR146, GPR162, GPR87, GPRASP3, GPX8, GRAMD1C, GRAMD2B, GRAMD4, GRHL1, GRHL2, GRIN2A, GRIN3B, GRK3, GRM3, GRM5, GRM7, GRP, GRSF1, GRTP1, GSDMD, GSK3B, GSR, GSS, GSTK1, GSTM2, GTF2A1, GTF2H2, GTF2H5, GYG2, GZF1, H1-2, H2AC15, H2AC18, H2AC6, H2AC8, H2AZ2, H2BC12, H2BC21, H3C6, H4C4, H4C8, HABP4, HACD4, HACL1, HADH, HAGHL, HAP1, HAPLN1, HAT1, HAUS5, HBB, HDAC1, HDAC2, HDAC8, HDDC3, HDHD2, HDHD5, HECW2, HELQ, HEPACAM2, HERC6, HES2, HES5, HES6, HEXA, HEXIM2, HEY1, HEY2, HGD, HHATL, HID1, HIKESHI, HINT3, HIPK1, HLA-DPB1, HLA-DQA1, HLA-DRA, HLTF, HMCN1, HMGB3, HMGCL, HMGN3, HMGN5, HNMT, HNRNPF, HNRNPK, HNRNPLL, HOMER2, HOMER3, HOXA5, HOXB5, HOXB6, HOXC4, HPCA, HPR, HS2ST1, HS3ST6, HSBP1, HSDL1, HSDL2, HSF2, HSPA12A, HSPA2, HSPA4L, HSPB8, HSPBP1, HSPE1, HSPH1, HTR4, HTRA1, IARS2, ICA1L, ICAM2, IDH2, IFI27, IFIH1, IFIT2, IFIT3, IFNAR2, IFT122, IFT140, IFT20, IFT27, IFT52, IFT57, IFT74, IFT80, IFT81, IGFBP2, IGFBP5, IGFBP7, IGFBPL1, IGIP, IGSF1, IKZF4, IKZF5, IL12A, IL13RA1, IL13RA2, IL16, IL17D, IL17RB, IL20RA, IL21, IL22RA1, IL33, IL7, IMMP1L, IMP3, INAVA, ING2, INSIG2, INTS10, INTS5, INTS8, INTU, IPO11, IQCB1, IQCE, IQGAP2, IRAK1BP1, IRF2BPL, IRF6, IRX3, IRX5, ISCA1, ISCA2, ISCU, ITFG1, ITGA2, ITGA4, ITGA6, ITGAL, ITGB2, ITGB3BP, ITGBL1, ITIH2, ITM2B, ITPKB, JADE1, JAG1, JAG2, JAKMIP2, JAZF1, JKAMP, JMJD1C, JOSD2, JPH1, JRKL, KANK4, KANSL1L, KATNA1, KATNAL1, KATNB1, KBTBD4, KBTBD7, KCNAB1, KCNB1, KCNH3, KCNJ13, KCNJ16, KCNK9, KCNN3, KCTD1, KCTD12, KCTD6, KDM1B, KDM3A, KDM3B, KDM4A, KDR, KERA, KIAA0040, KIAA0232, KIAA0586, KIAA0753, KIAA0825, KIAA1210, KIAA1328, KIAA1549, KIAA1958, KICS2, KIF19, KIF24, KIF27, KIF3A, KIF3B, KIFBP, KIT, KIZ, KL, KLB, KLC2, KLC3, KLF10, KLF12, KLF15, KLHDC10, KLHDC7A, KLHL2, KLHL3, KLHL41, KLHL6, KLHL7, KLK1, KLK11, KLK13, KLK6, KNSTRN, KPNA3, KPNA5, KRIT1, KRT15, KRT17, KRT19, KRT23, KRT40, KRT5, KRTAP9-9, LAMA1, LAMA3, LAMC1, LAMTOR2, LAP3, LARP6, LATS2, LCLAT1, LCN2, LDLRAD2, LDLRAD4, LGR4, LGSN, LIAT1, LIFR, LIMCH1, LIMS1, LIX1, LKAAEAR1, LMAN2L, LMBRD1, LMF1, LMLN, LMNTD1, LMO1, LMO3, LMOD1, LNP1, LPAR1, LPAR4, LRAT, LRBA, LRG1, LRIG3, LRP11, LRP8, LRRC27, LRRC36, LRRC45, LRRC49, LRRC56, LRRC57, LRRC73, LRRC8D, LRRC9, LRRN2, LRRN4CL, LRWD1, LTBP1, LTC4S, LTF, LTK, LTV1, LXN, LY6G5C, LY75, LYAR, LYN, LYPD1, LYPD3, LYPD6B, LYRM1, LYRM2, LYRM4, LYSMD2, LYSMD3, LZIC, MAB21L4, MACIR, MAD2L1, MAGEF1, MAGEH1, MAGI1, MAGI2, MAGIX, MAL2, MAN1A2, MANBAL, MAOB, MAP1A, MAP1LC3B, MAP3K13, MAP3K3, MAP7D2, MAPK10, MAPK15, MAPK9, MARCHF3, MARCHF4, MARVELD2, MAS1, MAST1, MATCAP2, MATN2, MAU2, MB, MBD3L1, MBNL2, MBOAT1, MBP, MCAT, MCEE, MCFD2, MCM9, MCOLN2, MCU, MDH1, MDP1, MEA1, MEAF6, MED1, MED11, MED25, MED30, MED7, MEF2A, MEIS2, METRN, METTL16, METTL21A, MFAP1, MFAP4, MFAP5, MGP, MGST3, MIA, MICAL3, MINDY2, MINDY3, MIOS, MITF, MKS1, MKX, MLC1, MLLT1, MMEL1, MOB1B, MOCS2, MOCS3, MORC1, MORF4L1, MORF4L2, MORN4, MOSPD1, MOSPD2, MPC2, MPDZ, MPLKIP, MPPED2, MRAP, MRE11, MRNIP, MROH7, MRPL16, MRPL17, MRPL18, MRPL20, MRPL39, MRPL40, MRPL41, MRPL42, MRPL48, MRPL53, MRPL57, MRPS10, MRPS17, MRPS21, MRPS31, MRPS6, MRPS9, MS4A2, MSH2, MSH3, MSH6, MSI1, MSI2, MSMB, MSRB3, MSTN, MSX2, MT3, MTERF1, MTF1, MTHFD2L, MTHFS, MTIF3, MTM1, MTMR2, MTNAP1, MTTP, MTURN, MTX2, MUC1, MUC12, MUC13, MUC15, MUC16, MUC20, MUC4, MUC5AC, MUC5B, MUCL1, MUSK, MUSTN1, MXRA5, MYBPH, MYCL, MYCT1, MYEF2, MYH10, MYH14, MYLK, MYLK3, MYO1A, MYO5A, MYO5B, MYOZ3, MZF1, N4BP2L1, NAA35, NAA40, NADK2, NAF1, NANOS1, NAT1, NAT14, NBAS, NBEA, NCALD, NCF2, NCKAP5, NCOR1, NDFIP1, NDNF, NDP, NDST4, NDUFAB1, NDUFAF3, NDUFB3, NDUFB5, NDUFC1, NDUFS2, NEBL, NEDD4L, NEGR1, NEK1, NEK4, NEK5, NEK7, NEMP1, NET1, NEUROD1, NFASC, NFATC2, NFU1, NFXL1, NFYB, NGB, NGEF, NGRN, NHS, NHSL1, NHSL3, NICOL1, NID1, NIN, NIPA1, NIPSNAP2, NIPSNAP3B, NIT2, NKD2, NKIRAS1, NLRC4, NMBR, NME9, NMNAT2, NMNAT3, NNAT, NOL7, NOVA1, NOX1, NPAS3, NPHP4, NPNT, NPR2, NPRL3, NQO1, NR0B2, NR1H4, NR2F1, NR3C2, NRDC, NRF1, NRG2, NRIP3, NRP1, NRP2, NSMF, NT5C2, NT5DC1, NT5DC2, NTS, NUBP1, NUCB2, NUDC, NUDT13, NUDT14, NUDT15, NUDT17, NUDT4, NUDT5, NUDT9, NUP107, NUP214, NUP37, NWD1, NXF3, NXT2, OARD1, OAZ1, OAZ3, OCA2, OCIAD1, OCLN, ODF2, ODF2L, OFD1, OGFOD2, OGN, OLAH, OLFML1, OMA1, OPHN1, OR5J2, ORAI1, ORAI2, ORC3, ORC4, ORMDL1, OSBP2, OSBPL1A, OSBPL3, OSBPL6, OSCAR, OSGIN1, OSGIN2, OSMR, OSR1, OTUD3, OTUD4, OTX1, OVOL2, OXGR1, OXR1, OXTR, P4HA2, P4HTM, PABPN1, PACRGL, PAIP2, PAIP2B, PAK1, PALLD, PALMD, PAMR1, PAN3, PAPOLA, PAPSS1, PAQR7, PAQR8, PARD6A, PARP1, PARP9, PASK, PATL2, PBLD, PBX3, PBX4, PCBP2, PCCA, PCDH20, PCDHB16, PCDHGC4, PCGF5, PCM1, PCMT1, PCMTD1, PCNX4, PCSK1N, PCSK9, PCYOX1L, PCYT1B, PCYT2, PDCD5, PDCD6, PDCD6IP, PDE3A, PDE4DIP, PDE8A, PDE8B, PDK4, PDLIM1, PDPK1, PDSS2, PDZD4, PELI2, PEX11A, PEX11G, PEX12, PEX26, PEX39, PEX5, PFDN4, PFDN5, PFKFB2, PFKFB3, PFN2, PGM2L1, PGRMC1, PHC1, PHF11, PHF7, PHGDH, PHKG1, PHTF1, PI4K2B, PIAS3, PIGK, PIGP, PIGX, PIGY, PIK3AP1, PIK3CD, PIK3R4, PIP, PIPOX, PIR, PITPNA, PKD2, PKIB, PKIG, PKN1, PKP2, PLAAT1, PLAAT3, PLAC8, PLAG1, PLCB4, PLCE1, PLCG2, PLCL2, PLD6, PLEKHA3, PLEKHA7, PLEKHB1, PLEKHB2, PLEKHG4B, PLEKHS1, PLPP2, PLPP5, PLPPR5, PLS1, PLSCR1, PLSCR4, PLTP, PM20D2, PMM1, PMS1, PNLDC1, PNMA1, PNMA6A, PNMA8A, PNMT, POC5, PODXL, POFUT2, POGLUT3, POLD3, POLDIP3, POLE4, POLI, POLR1C, POLR2F, POLR2I, POLR3F, POLR3K, POMGNT2, POPDC1, PPARD, PPFIBP2, PPIC, PPID, PPIE, PPIL1, PPOX, PPP1R11, PPP1R15A, PPP1R1A, PPP1R21, PPP1R26, PPP1R3C, PPP1R3D, PPP1R42, PPP1R7, PPP1R9A, PPP2CB, PPP3CA, PPP4R3B, PPP4R4, PRDX1, PRDX3, PRDX5, PRDX6, PREPL, PRF1, PRG2, PRICKLE2, PRIMPOL, PRKAR2B, PRKCA, PRLR, PRM3, PRMT8, PROS1, PRPF38A, PRPS1, PRR15, PRR7, PRRG4, PRRT3, PRSS12, PRSS35, PRUNE2, PSAT1, PSCA, PSEN2, PSENEN, PSIP1, PSMC3, PSMC3IP, PSMD10, PSMF1, PSPH, PSPN, PTGER2, PTGER4, PTGR3, PTGS1, PTH2R, PTPMT1, PTPN3, PTPRM, PTPRN2, PTPRZ1, PTRHD1, PUM2, PURA, PUS10, PYCR2, PYCR3, PYGM, QPRT, QTGAL, RAB20, RAB28, RAB3IP, RAB4A, RAB6B, RAD18, RAD51C, RAD52, RAD54B, RADX, RAI2, RALGPS2, RAN, RANBP3L, RANGRF, RARRES2, RASEF, RASL12, RASSF6, RASSF9, RB1CC1, RBAK, RBL2, RBM11, RBM24, RBM27, RBM38, RBM45, RBP1, RBPJ, RCAN2, RCAN3, RDH14, REC8, REEP1, REPS2, RETREG1, RFC5, RFK, RGL1, RGS13, RGS5, RGS9, RHEBL1, RHOBTB1, RHOF, RHOU, RHOV, RHOXF1, RHPN2, RIC8B, RIGI, RIMKLB, RIN2, RIPOR2, RITA1, RLF, RLN1, RLN2, RMI1, RMND5A, RNASE4, RNASET2, RNF128, RNF138, RNF14, RNF146, RNF169, RNF175, RNF182, RNF183, RNF185, RNF2, RNF32, RNF6, RNF8, RNFT1, RNLS, ROR2, RP1, RP1L1, RP2, RPA3, RPAP3, RPE65, RPF1, RPRM, RPS24, RPS27L, RRAD, RRAGA, RRAGD, RRM2B, RSPH3, RSPO2, RTL5, RTN1, RTN3, RTP4, RUNDC3B, RUNX1T1, RUVBL1, RUVBL2, RWDD2A, S100A10, S100A2, S100P, SAMD15, SAMD9L, SAMHD1, SANBR, SAP30, SAT1, SAV1, SAXO1, SBSPON, SC5D, SCAMP1, SCAMP4, SCAND3, SCCPDH, SCGB1A1, SCGB3A1, SCGB3A2, SCN4B, SCN9A, SCP2, SCPEP1, SCRN1, SCYL3, SDC4, SDHC, SEC14L1, SEC14L3, SEC14L4, SEC14L5, SEC22C, SEC62, SECISBP2L, SELENBP1, SELENOH, SELENOM, SEMA3C, SEMA4G, SENP8, SERP1, SERPINA3, SERPINA6, SERPINB10, SERPINB11, SERPINB3, SERPINB4, SERPINB5, SERPINB7, SERPIND1, SESN1, SETD3, SF3B6, SFMBT1, SFRP2, SFRP4, SFTA2, SFXN3, SGCE, SGK3, SGMS2, SH3BGR, SH3GL3, SHANK2, SHQ1, SHROOM3, SIAH3, SIDT1, SIGIRR, SINHCAF, SIPA1L1, SIX1, SIX4, SKAP1, SKIC8, SLAIN1, SLAIN2, SLC10A1, SLC12A2, SLC12A4, SLC13A3, SLC14A1, SLC16A1, SLC16A10, SLC16A11, SLC16A12, SLC16A5, SLC17A8, SLC1A2, SLC22A15, SLC22A3, SLC24A1, SLC25A14, SLC25A19, SLC25A36, SLC26A1, SLC26A3, SLC26A7, SLC28A2, SLC29A3, SLC2A12, SLC30A5, SLC31A2, SLC32A1, SLC35A2, SLC35A3, SLC35D2, SLC35E3, SLC35F2, SLC36A4, SLC38A6, SLC39A12, SLC39A8, SLC41A1, SLC44A4, SLC45A4, SLC46A1, SLC47A2, SLC4A4, SLC4A8, SLC51A, SLC5A3, SLC67A1, SLC6A1, SLC6A13, SLC6A16, SLC7A2, SLC7A6, SLC9C2, SLCO1C1, SLCO3A1, SLF1, SLFN11, SLIT2, SLIT3, SLITRK6, SMAD2, SMAD4, SMAP2, SMARCA2, SMARCA5, SMARCAL1, SMARCB1, SMARCE1, SMDT1, SMG5, SMG8, SMIM14, SMIM19, SMN2, SMO, SMPD2, SMYD2, SMYD3, SNAI2, SNAP29, SNAP91, SNAPC1, SNAPC4, SNAPC5, SNRK, SNRNP25, SNRNP35, SNRPB2, SNRPN, SNTB1, SNX13, SNX14, SNX24, SNX25, SNX3, SNX31, SNX5, SNX7, SOAT1, SOBP, SOCS4, SOCS6, SOD1, SOD3, SORBS2, SORD, SORT1, SOWAHA, SOX13, SOX2, SOX9, SPAG5, SPARC, SPARCL1, SPATA33, SPATA7, SPCS1, SPESP1, SPICE1, SPIRE1, SPMIP3, SPON2, SPOPL, SPPL2B, SPTAN1, SQLE, SREK1, SRGAP2C, SRI, SRP14, SRPX, SRR, SRRM4, SRSF7, SSB, SSBP4, SST, ST3GAL6, ST6GALNAC1, ST6GALNAC2, ST6GALNAC6, ST8SIA1, ST8SIA4, STAC, STAG3, STAM2, STAR, STARD9, STAU1, STAU2, STIM2, STIMATE, STK17A, STK32C, STK36, STK40, STON2, STPG1, STRBP, STX17, STX2, STX7, STX8, STXBP1, STXBP4, STYXL1, SUDS3, SULF2, SULT1B1, SULT1C4, SUMF2, SUN1, SUPT20H, SUPT7L, SUZ12, SVBP, SVEP1, SVIL, SYCP2, SYNC, SYNE1, SYNE3, SYNPO2, SYT16, SYT8, SYTL1, SYTL2, TAF1B, TAF6, TAF9, TAGLN2, TAPT1, TASP1, TAT, TATDN3, TAX1BP1, TBC1D19, TBCA, TBCEL, TBL2, TBPL1, TBX22, TCEAL1, TCEANC2, TCF7, TCFL5, TCP1, TCP10L, TCP11, TCP11L2, TDO2, TDP1, TDRD5, TDRD7, TDRP, TEFM, TEK, TEKT4, TENT4B, TESMIN, TESPA1, TFCP2, TFF3, TGDS, TGFBI, TGFBR2, TGIF1, TGM3, THADA, THAP1, THAP10, THAP2, THAP6, THNSL1, THRAP3, THYN1, TIAL1, TIGIT, TIMP4, TIPARP, TIPE3, TJP2, TJP3, TLR1, TLR3, TLR4, TM9SF2, TMC4, TMC5, TMCO4, TMCO6, TMED6, TMED8, TMEM106B, TMEM106C, TMEM107, TMEM115, TMEM121, TMEM135, TMEM138, TMEM139, TMEM14A, TMEM14B, TMEM163, TMEM170A, TMEM209, TMEM218, TMEM234, TMEM242, TMEM243, TMEM258, TMEM270, TMEM39A, TMEM45A, TMEM45B, TMEM53, TMEM61, TMEM68, TMEM70, TMEM74B, TMF1, TMPRSS3, TMPRSS4, TMTC2, TMX4, TNFRSF10B, TNFRSF19, TNKS, TNNC1, TNNC2, TNNT3, TOGARAM1, TOP2B, TOX, TOX3, TP53AIP1, TP53BP1, TP73, TPH1, TPM1, TPMT, TPP2, TPRG1, TPST1, TRAPPC2L, TRAPPC4, TRAPPC8, TRDMT1, TREX2, TRIM13, TRIM2, TRIM29, TRIM32, TRIM37, TRIM39, TRIM44, TRIM52, TRIM55, TRIP13, TRIQK, TRIT1, TRMO, TRMT112, TRMT1L, TRMT5, TRNAU1AP, TRPT1, TSC2, TSHR, TSLIG3C, TSPAN1, TSPAN15, TSPAN18, TSPAN2, TSPAN8, TSPOAP1, TSPYL4, TTBK2, TTC12, TTC16, TTC21B, TTC23, TTC23L, TTC3, TTC32, TTC33, TTC39B, TTC5, TTC6, TTC8, TTF1, TTLL5, TTLL7, TUBA1A, TUBE1, TUBG2, TUFM, TULP3, TUSC2, TUSC3, TXLNB, TXN, TXNRD1, TXNRD2, TXNRD3, TYW2, UAP1, UBA5, UBB, UBE2D2, UBE2D4, UBE3D, UBL3, UBL5, UBN1, UBR5, UBR7, UBXN11, UCN3, UCP2, UGDH, UGT1A6, UGT2A1, UGT2B17, ULK2, UMODL1, UNC5C, UNK, UPF2, UPF3A, USH1C, USP13, USP16, USP2, USP21, USP25, USP43, USP45, USP51, USP53, USP54, USP6NL, USP7, UST, UTP14C, UTP18, UTP23, UTP25, UTS2, UVRAG, VAMP4, VAMP8, VANGL2, VBP1, VDAC3, VEGFC, VEPH1, VEZF1, VGLL3, VILL, VN1R3, VOPP1, VPS25, VPS35, VPS37D, VRK1, VRK3, VSTM2L, VSTM4, VTA1, VTCN1, VXN, WARS2, WASHC3, WDFY4, WDPCP, WDR13, WDR17, WDR27, WDR35, WDR41, WDR45B, WDR46, WDR47, WDR5B, WDR73, WDR76, WDR86, WDR90, WDR91, WDSUB1, WDTC1, WHRN, WIF1, WNT5B, WNT8B, WRAP53, WSCD2, WWC2, WWTR1, XPO1, XRCC4, XRRA1, YEATS2, YIPF6, YPEL1, YWHAH, ZBED2, ZBED8, ZBTB10, ZBTB20, ZBTB3, ZC2HC1A, ZC3H12B, ZC3H6, ZC3HAV1, ZC4H2, ZCCHC24, ZCWPW1, ZDHHC1, ZDHHC11, ZDHHC23, ZFAND4, ZFHX2, ZFP14, ZFP3, ZFP90, ZFPM1, ZFPM2, ZFR2, ZG16B, ZHX1, ZKSCAN1, ZMAT5, ZMYM4, ZNF106, ZNF112, ZNF132, ZNF148, ZNF165, ZNF19, ZNF214, ZNF215, ZNF227, ZNF23, ZNF232, ZNF233, ZNF236, ZNF285, ZNF3, ZNF319, ZNF329, ZNF347, ZNF382, ZNF396, ZNF397, ZNF415, ZNF420, ZNF440, ZNF441, ZNF445, ZNF446, ZNF473, ZNF512, ZNF514, ZNF529, ZNF546, ZNF559, ZNF565, ZNF569, ZNF57, ZNF599, ZNF606, ZNF607, ZNF611, ZNF627, ZNF639, ZNF653, ZNF658, ZNF688, ZNF709, ZNF711, ZNF763, ZNF764, ZNF785, ZNF800, ZNF92, ZNHIT2, ZSCAN18, ZSCAN21, ZSCAN5A
Column: pone.0035618.s005.xls-Rest_of_the_genes-Symbol
Caption: Joint application of the two requirements produced a consensus signature composed of 371 genes (**Table S5**)  Number of datasets that support each gene as belonging to the ciliary module. The “Consensus signature genes” spread sheet provides data for genes from the consensus signature. The “Rest of the genes” spread sheet provides data for genes that belonged to the ciliary module in at least one dataset but were not included to the consensus signature. For each gene-dataset pair, “1” denotes membership of the gene in the ciliary module, “0” – absence of the gene in the ciliary module. The “Total positive datasets” column describes number of datasets that support the gene as belonging to the ciliary module (sum across the previous columns). The “Tissues” column provides number of tissues (brain, airways, reproductive tracts) in which the gene belongs to the ciliary module in at least one dataset.(XLS)  Click here for additional data file

Genes (367): ACSBG1, ACYP1, ADGB, ADH6, AGBL2, AGR3, AK1, AK7, AK8, AKAP14, ANKFN1, ANKRD45, APOBEC4, ARHGAP18, ARL6, ARMC2, ARMC3, B9D1, BAIAP3, BBOF1, BCO2, BEST4, C11orf16, C12orf75, C16orf46, C1orf87, C21orf58, C22orf23, C2CD3, C6, C6orf118, C6orf52, C7orf57, C8orf34, CALML4, CAPS, CAPS2, CAPSL, CAT, CATSPERD, CC2D2A, CCDC146, CCDC17, CCDC170, CCDC180, CCDC191, CCDC24, CCDC40, CCDC60, CCDC78, CCDC81, CCDC89, CCNA1, CCNO, CDHR3, CDS1, CEP126, CEP41, CEP83, CEP97, CETN2, CFAP100, CFAP107, CFAP119, CFAP157, CFAP161, CFAP184, CFAP210, CFAP221, CFAP251, CFAP263, CFAP298, CFAP299, CFAP300, CFAP36, CFAP43, CFAP44, CFAP45, CFAP46, CFAP52, CFAP53, CFAP58, CFAP61, CFAP69, CFAP70, CFAP74, CFAP90, CFAP91, CFAP95, CHST5, CHST9, CIB1, CIMAP1B, CIMAP3, CIMIP1, CIMIP2C, CIMIP6, CLBA1, CLGN, CLIC6, CLXN, CNGA4, CSPP1, CWH43, CYB5D1, DAW1, DCDC1, DCDC2, DEUP1, DLEC1, DNAAF1, DNAAF11, DNAAF3, DNAAF6, DNAH11, DNAH12, DNAH3, DNAH5, DNAH7, DNAH9, DNAI1, DNAI2, DNAI3, DNAI4, DNAI7, DNAJA4, DNAJB13, DNALI1, DPCD, DPY30, DRC1, DRC10, DRC12, DRC2, DRC3, DRC7, DRC9, DTHD1, DYDC1, DYDC2, DYNLRB2, DYNLT2B, DYNLT5, DZANK1, DZIP1L, DZIP3, ECRG4, EFCAB12, EFCAB6, EFHB, EFHC1, EFHC2, ENKUR, ERICH3, ERICH5, ESRRG, EYA1, FABP6, FAIM, FAM174A, FAM216B, FAM81B, FANK1, FBXL13, FBXO15, FBXW9, FHAD1, FILIP1, FLACC1, FOXJ1, FSD1L, GET1, GLB1L, GLB1L2, GLT8D1, GMPR, GON7, GRAMD2A, H2BC5, HKDC1, HOATZ, HSP90AA1, HYDIN, IDNK, IFT172, IFT22, IFT25, IFT38, IFT43, IFT46, IFT54, IFT56, IFT70A, IFT70B, IFT88, IFTAP, IK, IL5RA, IQCH, IQCK, IQUB, JHY, KATNAL2, KATNIP, KCNE1, KCNMB2, KCNRG, KIAA0319, KIF21A, KIF6, KIF9, KLHDC9, KLHL13, KLHL32, LCA5, LCA5L, LPAR3, LRGUK, LRP2BP, LRRC18, LRRC23, LRRC34, LRRC43, LRRC46, LRRC51, LRRC71, LRRIQ1, LRRIQ3, LZTFL1, MAK, MAP3K19, MAP6, MAP9, MARCHF10, MDH1B, MINDY4, MIPEP, MLF1, MNS1, MOK, MORN3, MORN5, MROH9, MS4A8, MYB, MYCBP, MYCBPAP, NEK10, NEK11, NELL2, NME5, NME7, NPHP1, NSUN7, NUP62CL, ODAD1, ODAD2, ODAD3, ODAD4, OSCP1, PACRG, PECR, PERP, PIERCE1, PIH1D2, PLAAT2, PLCH1, PPIL6, PPM1E, PPP1R14C, PPP1R16A, PPP1R36, PROM1, PRR29, PTGES3, PTPRT, PZP, RAB36, RBKS, RBM20, RFX2, RFX3, RGS22, RIBC1, RIBC2, RIIAD1, ROPN1L, RPGR, RPGRIP1L, RPP38, RSPH1, RSPH14, RSPH4A, RSPH9, SAXO2, SAXO4, SAXO6, SCGB2A1, SERPINI2, SLC22A4, SLC23A1, SLC27A2, SLFN13, SNCAIP, SPA17, SPACA9, SPAG1, SPAG16, SPAG17, SPAG6, SPAG8, SPATA17, SPATA18, SPATA4, SPATA6, SPATS1, SPEF1, SPEF2, SPMIP6, SRGAP3, STK33, STOML3, STOX1, SYTL3, TCTN1, TEKT1, TEKT2, TEKT3, TEX26, TEX9, TIGD4, TIPE1, TMEM17, TMEM190, TMEM254, TMEM47, TMEM67, TOGARAM2, TPPP3, TRPC6, TSGA10, TSNAXIP1, TSPAN6, TTC21A, TTC29, TTLL10, TTLL6, TTLL9, UBXN10, UFC1, ULK4, UNC119B, VCF2, VWA3A, VWA3B, WDR19, WDR31, WDR49, WDR54, WDR93, XK, ZBBX, ZC2HC1C, ZMYND10, ZMYND12, ZNF20, ZNF474
Column: pone.0035618.s007.xls-Novelty_categories-Ensembl_ID; pone.0035618.s010.xls-Summary-EnsemblID; pone.0035618.s006.xls-Orthology_information-EnsemblID
Caption: evidence from the previous studies (“novel candidates”). The gene-to-category mapping is provided in the **Table S7**  Stratification of the signature genes into novelty categories. For each gene, the table specifies number of ciliome studies in which the gene was detected with a strong/medium/weak evidence (according to the CilDB evidence codes). The “MEDLINE” column specifies whether the gene is described as potentially related to cilia in MEDLINE abstracts. The “Category” column provides the resulting assignment of the gene to a novelty category: strong evidence from the previous studies, weak evidence from the previous studies, no evidence from the previous studies.(XLS)  Click here for additional data file

Paper: PMC3338421 (part 1 of 3)
